Source: Rummagene, which extracts columns of genes from supplementary tables. Genes are given as human symbols even where the study used another organism, and not in the table's order.

Genes (9): RIT1, LZTR1, ADAM8, SOS1, PTPN11, NRAS, RAF1, BRAF, KRAS
Column: 12909_2025_Article_8425.nxml-Table_1-Cod

Paper: PMC12801938
